Paper: PMC12282028
Gene lists read by software from the paper's tables and supplementary files (Rummagene). Names were converted to human gene symbols, whatever the organism studied; row order is not kept.

Column: 40164_2025_Article_689.nxml-Table_1-Target
Genes (9): CYP27A1, CD36, SLC2A1, SIRT1, GOT2, LCAT, SUCLA2, SLC7A11, METTL5

Column: 40164_2025_Article_689.nxml-Table_6-Target
Genes (19): BCAT1, PTPMT1, PRMT5, SLC7A1, SLC2A2, SLC43A2, G6PD, PTEN, PLPP1, METRNL, ACAT1, SLC2A1, ADO, ACLY, CD36, MYC, MTAP, SLC1A5, SLC7A5
